Gene lists read by software from the paper's tables and supplementary files (Rummagene). Names were converted to human gene symbols, whatever the organism studied; row order is not kept.

Genes (26): VEGFC, PIK3CG, PRKAG3, STK11, RPS6, PRKAA2, PRKCE, CAB39L, AKT1, PPP2R2B, PRKAG2, HPRT1, RPS6KA2, IRS1, RPTOR, DDIT4L, TSC2, INSR, TELO2, INS, ULK1, MAPK3, PRKCG, PRKAB2, RICTOR, EIF4B
Column: pone.0170771.s001.docx-0-Gene
Caption: expression of the mTOR-related genes in mTOR activated case compared to minimally activated case (**S1 Table**)  Gene expression comparison between a pKS6 negative (sample 1) and a pKS6 positive (sample 2) cases.(DOCX)  Click here for additional data file

Paper: PMC5305194
